Paper: PMC12721125 (part 4 of 164)
Source: Rummagene, which extracts columns of genes from supplementary tables. Genes are given as human symbols even where the study used another organism, and not in the table's order.

Column: peerj-13-20467-s006.xlsx-c5_go_v2023_2_Hs_symbols-Unnamed_44
Genes (2465): EZR, GNG2, SORT1, DHX58, HAND2, WNT4, CD274, PTGS2, CREM, LPL, TNNI1, SCN4A, FMO3, HTR1E, TASOR, GYPC, CDKN1A, FOXS1, PYDC2, EDN1, MSTN, PARP6, SQSTM1, ZFPM2, CCL14, STAT5B, TGM2, STAT1, MAPK15, DEFA4, BCAR3, SYT10, PGK1, STAU1, NFKBID, TUBGCP4, CDK9, CITED2, SLC27A1, SYT15, GRIK3, CARMIL2, ZBTB49, XRN2, TSSK2, SERPINB1, SOX9, CNTN1, SUFU, STAC, CASP4, NTN1, C11orf65, PGF, CYP2C18, ADCYAP1R1, CCDC92, DCPS, TDG, GDA, CLIC5, ALG9, AP3S1, PPIF, MBIP, IDO1, FCN2, AGTR2, EIF4H, PLD4, OGDHL, TGFB1, TMX3, RGCC, DSCAM, AP1G1, MEF2C, SRF, LMO4, ITGA1, SLC7A6, GATA1, MT-ND5, RAB3B, PTPRB, CD70, NDUFA11, GPR15LG, CD151, IL1A, LTF, DLC1, RHBDD1, TBX3, CHCHD4, MEOX2, GDF9, GM2A, PFN1, IL10, AXL, NCKAP1L, TMEM144, APBA1, DPM1, CAV2, FUBP3, ATP23, ATMIN, ATP6V1G1, PGAP6, STK36, NAB1, PRKN, CASK, SLC2A5, APELA, NRG1, DCC, CD74, LAT2, GAS6, CDC42SE2, POLR1G, SORBS3, AGT, LILRA4, HIPK3, VAPA, MAP2K5, OSR1, ARPC3, FOS, EYS, CHP2, HERC6, NPC1, GALNT16, TTI2, MBD3, PSMB5, TNFSF13B, NET1, ATG9A, ACP4, INA, KDF1, IKBKB, PLA2G10, CACNA1A, SLC6A9, LCN12, RPS27L, CSPG4, PTEN, PHGDH, DNAJA1, CD3D, SPTBN2, PRDM1, DIP2B, NCBP2, USH1C, APOA2, ARF6, NVL, BBS4, CFL2, EIF2S3, BSG, IGFBP5, HAAO, MIMS2, CGA, RIPOR2, RXRB, COL7A1, APLP2, SRC, HERPUD2, SLC3A1, RTTN, ARHGEF10, TAB1, CER1, HES1, TREM2, NRP1, HES5, FOXP3, CCL21, KLRC4-KLRK1, PCNA, SYT1, SREBF2, CNOT7, HAUS7, CELF2, CYFIP1, WEE2, BMP7, ARMC1, CABP5, RIPK3, GAL, SMARCA4, CACUL1, CASP3, GPLD1, WNT7B, SLC27A6, OCIAD2, ERFE, SOD1, GBP7, PPIL6, FOXE1, FER, SIRT3, ATP2A3, UBQLN1, KCTD13, HFE, CCDC69, GPR68, MED17, RBBP8, BMP2, VPS4B, STX17, WDR74, PARVA, B4GALNT4, ARID1A, DYRK3, SUCLA2, BAZ2A, CAPN7, CAVIN1, MIB2, SDS, BCL2, CDC50A, PRPF40B, ARHGAP27, DROSHA, PTK2, MMP14, KAT8, ADAMTSL2, SGIP1, DSCAML1, SMC4, CACNB2, ARPC2, SECISBP2, UNC93B1, FBLL1, AREG, GOT1, OMA1, CYP26B1, GALNT3, F2R, RANGRF, AP3S2, MTPN, MAP2K2, CATSPERD, TBX2, FERMT2, RORB, PIGK, NDUFAF2, ATP2A2, ACADSB, ADRB3, CD19, P2RY12, DYRK1A, EFNB3, EXOC4, NDUFA7, DMAP1, GRIN2A, RAB3D, AVIL, PPP1R10, IQSEC2, DYNLRB2, CCDC88A, KIR2DL4, DNAJB4, HNRNPA2B1, B3GALT4, DSP, TIFAB, CUEDC2, CMPK2, TACSTD2, PITX3, IL12B, AMPD3, CSNK1G3, ARG2, GHRL, SAGE1, ANAPC5, NKRF, SHISA8, SCFD1, TRIM54, PTGES, TRIM27, HLA-A, PRELID1, TOR1B, PPOX, H2AZ1, NPHP4, ANXA1, AGAP2, CLCNKB, IL17F, PLA2G5, GRIA1, DHCR24, CHD5, GNL3L, DNAH8, JAG1, COL17A1, OCLN, PIKFYVE, PPARA, RDH12, CRADD, FOXF1, PDE4A, PPFIA2, SMAD2, KCNA10, ATP5PB, EPB42, NBN, PEX16, DUSP12, RNF207, SULT1C4, CAPN10, MMP2, ARTN, TAF6, SHISA7, ARHGEF2, NKX6-1, F2RL2, STAC3, NR1H3, CETN3, CSNK2A2, PDE1B, GALP, COL5A1, MRTFA, DNM3, ENG, DDX3X, FLT4, CLEC5A, ADRA2A, DHRS2, IL17A, LRRK2, GRIK2, RAB11FIP5, CELA2A, KIF7, MRPL47, HSPA1A, SSBP3, NADK, HELLS, RPS13, THY1, EDN2, HOXD10, GABRG2, PTGIR, SMPD1, SLIT1, ARID4B, BMI1, LGALS2, IL2, CLCN2, PRKAA1, SRGAP2C, AGO2, GPR183, EBF4, PRKCD, MGAT4D, MBTPS2, PRKCE, PGM2, KDELR2, RBM14, PDE9A, CATSPER1, LHX1, RHOA, MFSD6, RHBDD3, KLHL41, RFWD3, RTKN, KCNC3, STMN2, PRMT2, SLC16A9, FZD6, FUS, CDC40, LSM14A, NOD2, DHX15, MET, GLB1L2, CACNG5, PAPOLB, DAAM2, NFATC4, AMBRA1, ATXN2, TP53, IGF1R, C1QTNF4, HNF1B, ASIC1, MAJIN, LCTL, ADAMTS7, CHEK1, EFHC1, PACS1, COX10, EDN3, CASP6, INTS6L, SLC1A4, DGKH, GPAT2, CLRN1, AKR1B10, AKR1C3, FAM53B, GLRA2, CXCL12, PCDHB9, SEH1L, SGK1, ATP8B1, HELQ, PRDX4, TGFBR2, CABIN1, USP45, PTPRN, EGFR, NDRG2, CAPRIN2, CDK6, PLA2G1B, LRCH1, KREMEN1, TNF, SLC38A9, H2BC17, YTHDF3, ELAPOR1, AGER, CD22, CHUK, RPL10L, HOXB7, CCNF, MICU1, AURKB, OR5AP2, PREPL, BID, ANO1, UPP2, ZC3H12A, GPR139, LMNA, EDEM1, CD27, CLEC4D, DRD1, GAL3ST3, NAA60, DNAH11, TIMELESS, MBP, MYOZ2, MYL2, BIN1, ATP7A, BTBD7, AHR, RSAD2, CD1A, GATA6, CLSTN2, TFE3, CTSK, TWSG1, H3Y1, EZH2, WNT10B, SEC63, IFNA21, NPY1R, IFT38, ACOT9, NUP205, AKAP5, PTAFR, ALDH2, MCEMP1, GDF2, SLC13A2, CDC42EP4, NFRKB, MYH9, PDE4D, JHY, GCC2, ATP2C2, MBL2, WIPF3, KRTAP6-3, MINK1, CFAP54, AOAH, CTSG, KCNH2, ATP5MC1, CYP27C1, GJA1, RGN, SLC35B2, ALPK1, GPR137, ALDOA, GHSR, ACSM1, CARD16, CDK5, COL1A2, CCR1, MMP13, KANK2, ANKRD27, CDK4, RPTOR, SMOC1, ADCYAP1, GRID2, MUC1, C4B, EIF2B4, IP6K2, PBRM1, PEX5, PRKCG, OLFM4, CSRP1, ARL1, BMAL1, LGALS3, PHPT1, PLEKHM1, AMPD1, LTA4H, DMP1, RHOC, DUSP8, SLC25A38, MAGI2, MECP2, GPX4, PRAP1, FMO2, ITGB1, SMYD2, CYREN, SART1, ADD2, RPL23, HNRNPU, ARSA, SNU13, SPAG5, CDH7, ABCD4, CDH13, CCNQ, RBFOX1, NDRG1, CNR1, RRAGD, CLECL1, AP4M1, PMS2, NPY5R, ITGAM, ELOVL7, DCANP1, P2RX1, TBX21, CD79B, CCNE2, HSPA5, ADRA1B, SFR1, MMGT1, PRAMEF9, WWTR1, SRMS, CLIC4, FCER1A, PPP5C, PPP1R2B, PRKX, PLXNA2, UFD1, GARIN4, FN1, DLL4, PIK3CD, LDLR, TUT7, PHF8, SEMA4A, SLC7A11, FUT9, IL1B, MFF, EIPR1, ALDH1A2, IFNA5, HDAC9, HK2, CH25H, IDE, GSTA1, NUDT7, PARP2, AP2A2, CASP9, TRAM1L1, ATP6V1B2, CDKN1C, ACCS, PTGES3, SSU72L4, IL17RA, UPF3B, TNFSF10, CCL13, GAPDHS, IRX1, PGAM5, HMGB1, OGDH, CCL7, CDK5RAP2, SPNS2, B4GALT2, CR1, TTBK2, RANGAP1, KAT2B, RBPJ, NOS1, PPIA, STARD3, TESK2, EPPIN, SLITRK3, SCARF1, BFSP1, PPM1A, ANKRD1, TCF21, GRIN2C, GFAP, ABCG4, CTNNBIP1, NHERF1, ATG14, CBFB, ELP4, BOLL, HCK, CD5L, MERTK, DGAT2, HPX, PIGP, CBFA2T3, EIF3E, BRD8, PPP3CA, SLC25A13, TMEM102, ARPC5, DCP1A, GJB1, DUSP3, IMPDH2, UCKL1, TIMM17A, AIF1L, TECPR1, INTS1, ARHGAP24, ATG12, TPM1, KDM1A, DCAF10, INSIG2, ZNF683, TAF13, AMOTL2, P4HB, RBM25, LOXL3, FCGR1A, BCL7B, CCL26, LIPC, SMAD4, FGF7, TMEM176B, FUNDC1, TRIP13, MED7, KIF20B, CD79A, HOXA11, STX1B, IGF2, GALNT15, MLYCD, C1orf35, CDC73, PEF1, ADRA2B, ITGAV, MAP3K2, EIF1AX, MX2, FRS2, SOX11, LRWD1, PGP, USP2, TDRD12, CHP1, CD9, ADTRP, ILK, CASP1, PNKP, PLXNA1, FLCN, ALKBH4, CHSY3, DOT1L, MRPL55, MTMR2, ACSM3, CCR8, YOD1, RPL3L, SLC35F3, IL18, DAZ1, PAF1, PRMT1, SNCA, ARAP2, AHI1, PSMD8, PALLD, HRAS, ARL6, RASGRP1, KCNG2, MT3, ANXA13, PFAS, TTC3, INPP5D, POLR2J2, PFN4, GDNF, HRC, ANTXR2, CDC42, IL25, CADPS2, PITPNM1, CAMK2G, NCLN, AGBL5, BHLHA15, CENPO, CPN2, CDH5, CLIC6, TBK1, NHLRC2, CLDN17, JAM3, C1QL1, LAMP5, MSX1, TRPM5, CHMP2B, DTNBP1, HSPA2, IPMK, STXBP2, CEACAM1, BAG2, SEMA3C, HEYL, ASB11, SSTR4, WNT5A, NFKB1, SLC1A1, LAG3, EPHB1, FOXL1, CKLF, HILPDA, JUP, CYP27B1, GSDMD, DMC1, HS3ST3B1, COMT, TAL1, ATP7B, CFAP47, TRAPPC9, DUSP15, CHRAC1, BTG4, NOTCH1, S100A11, ART4, EGR2, TIMM50, SRI, DLGAP5, NSUN2, WDR24, CD300A, PRKDC, LIMA1, FGF8, WNT11, EXTL3, TP73, AVPR1A, NME2, CTHRC1, MRPL43, ESCO1, MAP6D1, POLH, KDM2A, SNAPIN, DCAF5, ATP13A5, CLEC17A, APLP1, CACNA1B, KDR, CRAT, CACNG8, RPL29, CAMK2A, ADCY1, FBXO28, RPGRIP1L, ALS2, ZNF750, PRPF31, EMILIN1, ANKH, ADA, GATA2, B3GNT2, RAB11A, BLOC1S5, NSUN4, GRID1, H3-3B, SLC26A6, APBB1IP, POLQ, OSBPL2, BCR, H4C2, BAG3, DAG1, TRPC1, HRH2, ASB3, FGF6, GLO1, AFG3L2, KMT5C, FGF10, GIT1, CCNB1, MRE11, FYCO1, CLCN3, ZFX, DNAAF5, ASCL4, ACOT8, FOSL2, APBA2, CRTC3, FMN1, NDOR1, IFI16, PLSCR5, RO60, CXCL1, LY6K, CIMIP2B, NOS1AP, DUSP16, NAP1L1, VPS35, RAET1E, CAMLG, BRAF, H4C13, ZMPSTE24, TTBK1, MICB, RNF34, ALPL, C1QTNF12, LMAN1L, RP1, BRD4, NUMBL, GLCE, TLR2, CCL16, CDK12, KCNIP1, PANX1, SHANK3, CFAP52, INPP5F, NDUFB3, HOOK3, LGMN, HRG, KIF22, PLA2G2D, SALL1, NUP85, STAT6, TBL1XR1, ARL3, ICAM1, SANBR, GATA5, THBS1, SLC30A3, FAM107A, ASCL2, TRIM39, TMEM170A, ROCK2, CWH43, BNIP3, DPP10, GPD1, PTH, NEK3, GSR, HDAC2, CRNN, IMMT, ALG2, THRB, CELF1, DNAAF11, RBM47, NFKBIA, CEMIP, CDH1, PLRG1, TYK2, PIP5K1C, DNAJB8, ALKBH1, CFAP44, MST1, ATP6V0B, SIRT2, SORL1, SLC25A15, WASHC4, PLAUR, RHO, TSR2, PIEZO1, SLC5A12, TBX18, CASS4, RGS4, PARD6G, GBP1, NAV3, RAC1, GAL3ST1, EGLN1, FANCM, TFAP2B, KCNE1, ANO7, EME2, PEA15, ATPSCKMT, ATRX, PPARG, CXCR2, GRAMD1B, APH1B, PLCG2, PGM1, COLQ, HIKESHI, CHFR, CDKN1B, JAK2, GSK3B, CD200, ORM1, SLC6A17, HSPG2, RBX1, ARHGAP4, FBN2, COMMD1, CALM2, SELE, PCK1, ADH6, CXCR3, ZDHHC1, STON2, HLA-G, SIRT6, CCN1, PPT2, AMFR, EGR1, SOHLH1, RPS24, PAX2, SLC22A3, PER2, RAB2B, SNAP91, RAB31, CAB39, S100A14, DDIT4, APLN, TRIM21, SCNN1G, ARG1, F2RL3, HRH3, MT-ND4L, CYP2S1, CDH4, LIME1, P2RY4, CBX2, FOLR2, GNA13, LAMP1, AGPAT3, CAMK1, GPR27, GSTO1, SIRT5, DNHD1, MESP2, XDH, CYP4V2, LMX1A, CSF1, PLAA, RYR2, POLR2E, MRPL50, CSGALNACT2, BDP1, CTLA4, RELA, ALK, CD68, MORC4, SMCHD1, CREBL2, DICER1, C5AR1, L1CAM, HPRT1, ENO2, DCLK2, CCR4, AIP, GHR, SORBS1, FTO, CARD9, EPO, ADD1, RAG2, HDAC6, IL13, AP1S1, AP2B1, KCNE5, AKAP9, IL27RA, BMP2K, CHMP2A, EPHA1, MYO1A, DOCK8, GLI3, MMP3, EIF2A, SELENOS, OR10H3, CFHR1, CDC37, LIPA, ALG1, MGARP, KLC3, MYO1E, TMF1, NAXE, EGF, FSHB, NR0B2, RAD51C, IL12A, LAMP3, PDCD6IP, TGFB3, BABAM2, GPR149, GADD45A, MED15, LPAR5, NABP1, CCAR2, DNM1L, SYK, SPC25, SLC15A4, RDX, DHRS7B, MID2, POLR3H, ATRAID, AKR1C4, GGT1, ARSB, ATP8B4, ASPA, VPS18, C3, INSR, APLF, CDH8, GNAT2, TLR3, BCL2L11, NIT2, APOBEC3H, TENT4B, PLSCR3, ATP6V1D, COL4A5, PIAS3, CLCN5, PRKCQ, NEXMIF, NDUFC2, CHAMP1, VPS4A, CD40LG, AKAP12, EVI5, CENPV, C1QL2, FOXO1, COX7B, SLU7, WARS2, AMIGO1, TAS2R60, KANK1, ELANE, LIMK1, ITGB3, PARK7, FLNA, HLA-DRB1, MED31, HSP90AA1, UBQLN2, COX5B, NLRP2B, PARN, ATF4, STX3, EVPL, FGFR1, SLC6A1, TRIM56, APOM, CASP8, RORA, UPRT, AIMP2, VPS37B, CD24, AJUBA, IFNA4, ERBB4, PDK1, NAAA, NSA2, ASIC2, CAV3, SETBP1, AXIN1, TIRAP, MAP2K7, GCNT3, PPP1R14C, C1QTNF3, ATP1A2, TNFSF18, EFNA5, ERMN, PLAU, EIF2B5, PAXIP1, GSTZ1, GRIA4, CASQ1, ADGRG6, CYP21A2, ALOX12, RTN4, MLH1, DRD2, PKMYT1, TLE1, CHMP1B, KCNQ3, ATG2A, VAMP7, CBLN1, GNA14, CUL4A, SEC23A, ARFIP1, KCNJ8, CCL24, BST2, CCL11, NCCRP1, LCK, TAF11L14, TAF9, CHKB, CACTIN, SCAF1, USP50, IFNGR1, CREB3, GATAD2B, PDGFRA, HOXA9, DIO2, ECH1, ADRA2C, CRB2, CUX1, HAX1, RPL30, PEMT, EIF2S1, IFNL4, THEM4, IGF2BP2, HDAC1, EPPK1, MTNR1B, ALYREF, MED12, PDX1, METTL16, CCN4, ATP6V0D2, GNG5B, PRPF39, ZDHHC7, NLRP1, SYBU, CASR, IPO5, XXYLT1, NDUFS1, CAPZB, CYRIB, DUS1L, NSD2, NPTN, AURKA, NSUN3, CCL2, CLDN5, RGR, CKS1B, PPBP, CACNA1D, NEMF, ANGPT2, TTLL2, HECTD1, EXT1, CCL25, PDZD7, DDX46, ARNT, XKR8, HDAC4, DOCK5, OGT, GSC, ZNF592, ALS2CL, DCP1B, NINJ1, XBP1, MRC1, CACNB3, CSRP3, CBX1, OPTN, CYP2C9, TFAP4, DPP8, CXCL13, LRP4, ASIC5, APPL2, TWIST1, SNRPF, CDK5RAP1, SHISA6, APOA1, CETP, RFC4, SMURF1, GABRB2, NDST2, MVB12A, AMER1, ATF5, HLA-C, ATP6V0A4, ERCC2, ZNF148, CCL19, GAREM1, NFE2L2, ECI2, LPO, HTR2B, CCDC88C, PTPN2, GOLGA2, DUSP9, GCK, BEGAIN, CCT6A, CHRNB2, BAG4, UBE2C, BICRAL, KIF1A, CHD1L, ECT2, AMELX, USP10, WDR6, NCK2, CTSL, LIN28A, BRK1, PML, CEBPB, CYCS, AK1, CALB1, ZEB2, CDK5R2, AVP, ARHGEF6, SCAPER, NCOA4, SPATA2, SLC25A17, ARAP1, BMP5, STX7, CYP26C1, PLCB1, WHRN, DDOST, NPR2, DKK1, EEF1AKMT3, EYA1, SHOX2, DEFA3, EIF4G1, ITGAE, BLOC1S1, SPEF2, HMGCS2, CEACAM6, ARV1, ELOVL2, ANG, GABRA5, EDNRA, DISC1, PKIA, CDC42EP2, CD1D, DFFB, PSMA6, RIDA, GPR35, CENPF, CTH, ORAI1, IFT56, PLA2G4C, PHF20L1, SS18, GOLGA6A, CADM1, PSMD14, IGF1, BCL10, MTCH1, TYW1B, FGF13, ACBD4, ATP6V1G2, NLK, GRXCR1, MARVELD3, TNP1, GABRA6, KCNC2, EMB, FOXK1, NEK10, GEM, ASS1, PURB, ARFGEF2, SH3RF1, ECSCR, GTF2I, FGA, DIXDC1, JADE1, GPR20, LEP, TRPC4, MSX2, CFTR, POU4F2, CLK2, DNLZ, DIP2A, LILRB2, MAPK1, SEMG1, SYCE3, AMACR, NOL3, SENP6, NUDT8, PODXL2, LTBP1, TLR6, CYTH3, FZD3, S100A10, APOC3, CLOCK, CATSPER4, SLC46A1, SYT7, BMP4, DDRGK1, SKI, EPHB2, RAPGEF3, PDHA2, ESYT2, SRSF5, SETD4, P2RX4, AIDA, CALR, AGFG1, KAT7, CETN2, CHMP3, XCL1, CNTNAP2, BMP1, SHB, UBAP2L, CLN8, MYB, CX3CR1, AKT2, EIF4G2, MCTS1, PYGB, ERBB2, PAX5, FNIP2, AIFM1, PPP1CA, CST3, SMO, ARF1, DUSP5, ATG5, EHMT1, HBD, CX3CL1, PPP1R3D, TJP1, CDK3, IFNA16, GPR171, RAMP1, SLC8A2, ZFP36, GHRHR, LATS2, FGL1, TNPO2, VILL, KAT5, SLC1A6, BCL11A, ATM, DVL1, CD33, CHRNA9, MTM1, DKK3, CDC16, NFATC1, BBS9, AKR1C1, SENP2, FCHO2, PPM1F, SAMHD1, HIF1A, ERCC6, FBXO45, MRPL17, TNC, BAG6, C1QC, LARS2, ATXN1L, TMIGD2, CNGB1, GLB1, CLEC7A, NUDT12, IFRD1, ADCY5, BCL2L10, RNPS1, FOXD3, VGF, HOXC4, C1GALT1, AKIRIN1, PPP1R9B, FMR1, NECTIN2, SLC19A1, CENATAC, NOS2, SMAD7, ADGRG1, CIDEB, NKX2-3, ESS2, WNK1, GIPC1, DBH, CERS4, SEMA7A, USP11, DRD5, CYP4A11, RAD51B, SPTBN1, CDK14, NHLRC1, MAPK14, ARRB2, LGALS9, NRXN1, ARHGAP29, CAMSAP1, MAD2L2, KTI12, CCNH, GDF7, GDF11, BECN1, FBXO44, KDM5D, WFS1, RAP2C, GPR37, ATP8B3, PHF23, SLC35A3, CSF1R, AJAP1, NEK7, TBXA2R, HTT, TLR4, AR, TERF2, LEF1, SPRED1, EFEMP2, LAMA1, CLTC, SOD2, TXNIP, TEX19, MAPK8IP3, SPINK5, ATP2A1, UNC13B, ICAM2, ACADL, GLUD2, KLRD1, GRIK1, DNAJB6, MYO1G, ARHGAP18, FASLG, PTP4A3, PTPN23, HELB, GLRA1, EFCAB9, IL37, BMPR1A, EXOSC4, APOC1, KIF5C, UMOD, IL6ST, HRNR, PAIP1, RAB6D, PXK, SLC38A2, CAT, MAPKAPK2, HNRNPC, FGF23, NTF3, PLA2G7, FKBP4, OR11G2, SLC24A4, SLC25A31, HSBP1, HOXA13, GATD1, EXOSC6, PDGFA, BHLHE41, HTR1A, AQP1, SLC2A2, GSX1, NLRP10, PIK3CA, GABRA1, TUBB4B, HOXA1, MT-CO1, BDKRB1, MMP8, PGRMC1, PDE6B, NKX2-5, PRCP, BTN3A2, SRCAP, INCENP, PERP, MIS12, GBP3, ATF7IP, FBXW7, MGST1, CHMP6, MAP2K4, ADPRM, TIMP2, PTGFRN, COX6C, TRIM46, KCNB1, UCP1, NDUFS6, KCNK4, SUN2, GLRX, ERVW-1, CNN1, STPG4, CDKN2A, HSD17B3, MAPT, FARP1, CCR7, ANGPT1, CCDC136, ACSL1, DHFR, P2RX7, PLA2G3, CLEC6A, BTBD8, CWC27, IGHMBP2, STXBP3, ITGB1BP1, CCN6, MREG, ACSL5, FLT1, PITPNM2, CSNK2B, CD59, CCDC39, TNNI2, CDC25A, CCL8, LGSN, CEP128, ADAMTS9, PELI1, CACNA1C, EPS8, GRIA3, DAPK1, SLC18A2, ARHGEF9, DCN, SLC12A5, CYP11B1, GPSM3, MTMR6, SLC22A17, GCH1, VAMP8, GPRASP3, CSNK1A1, CYP2A7, IRGM, TTC21B, DOC2B, CTNNA1, CAMK1G, CTDSP1, SLC43A2, RNF8, GJD3, ARHGAP20, PAWR, INS, UGT1A4, SIK1, NID1, HSH2D, BSN, PER1, JAM2, TKFC, MAPK3, FKBP3, MRPL27, ESRRA, SYT13, TAFAZZIN, MED1, SIX4, ASZ1, DOCK2, ATP2B2, B4GALT6, PRKD2, DDX43, STIM1, HPCA, FKBP1B, MTX1, CEP350, CFI, AKT1, BNIP3L, NECTIN3, TACR2, ANPEP, BOK, CILP, MIEF1, GAA, CERS1, USP18, CSF2, CXCL2, CIB1, UQCC2, KDM4C, PEX5L, ATG4B, STYXL1, FES, CXCL5, ERN2, FYTTD1, JAK1, IL4R, GRM1, JUNB, EXO1, MYO1C, SCX, FURIN, MAP3K7, SGTB, KCNE3, BIRC6, EIF2AK3, MRAP2, USP28, SLC31A1, FPR2, NDUFB8, CHST8, TAS2R5, CD4, ATG13, SLAMF8, MOGAT3, PIP4K2A, XKR4, TFRC, IL4, KEAP1, CRB3, TP63, PTK6, RGS13, SH3BP1, CDA, PRDM14, PDGFRB, RNF212B, SVEP1, WDR5, DDIT3, BCL11B, B3GNT7, GCNT1, STX1A, ANAPC2, NMNAT1, IL13RA2, AKR7A3, CATIP, GNB3, CNKSR2, UBTFL1, ATL1, BPNT1, ASIP, TOMM7, SOX6, ARHGAP32, ATP6V1C1, SERPINF2, APP, HTR2A, ADGRL3, SLC26A9, GPER1, KAT14, RICTOR, BLK, IL23A, ECHS1, ADAMTS19, CDH9, FOXC1, CDK7, GREM1, SREBF1, MAP1A, FLT3, KDM4D, PPARD, LTA, DTX3L, INSIG1, DUSP1, ANO6, VAMP4, IRAK1, SLC7A1, DDX10, CCNJ, KRT6A, SNX14, APBB2, MTMR4, NUMA1, CLPB, RALB, POLD1, C5, PTN, CALCOCO1, ATP5F1A, DISP1, THRSP, TGFBR1, BUD13, DAPK2, CIPC, ATP6V0A1, ATAT1, PCDHGA3, SCN9A, DCST2, ETAA1, CDC27, BRD2, CRIPTO, CCL15, H2BC8, PLA2R1, FOXM1, WASF3, KIF14, BAD, GEN1, CFAP97D1, BCAT1, CBR1, CYBA, CA4, COL4A1, NDUFAF7, APC, NR4A3, GNPAT, EIF2B1, S100A9, BORA, HNRNPA1L3, USP19, SNRPD2, DMRT3, BIRC5, CAMKK2, TCTN1, ADISSP, RAB26, CHMP7, OBP2B, MBD2, MUSTN1, JRK, RAB1B, SIRT7, TGFB2, ANLN, BRIP1, CSPP1, AQP11, SLIT3, PM20D2, MMP9, SLC35F6, GPATCH3, GLI2, KRT25, ATF2, POMGNT1, BRCA2, BRD7, LYN, CATSPERT, MC4R, ADORA2B, EREG, SH3RF2, ANXA2, CHD7, BCL6, NDUFV3, APPL1, POU5F1, CACNG7, ATP1B2, CDR2L, VASH2, CYB5B, DHX36, FOXA1, CCR2, NCBP1, SNX5, DLL1, ANTXR1, MDFI, ATG3, RIPK2, HDGF, CHD4, TMEM135, ERC1, PDE4B, TFB2M, STARD3NL, AP3B1, ACOXL, GRIP1, NMUR1, IAPP, GAS1, CTTNBP2, DNAJB1, IHH, MLST8, LETM1, C5AR2, PRMT5, CRYGB, CATSPERE, DTX1, TMEM38B, KRT32, KCNH7, HERC1, KCNAB2, ATP13A2, FGFRL1, KAT2A, RELN, MAVS, PIP, CCL22, PHOSPHO1, IL21, FBXO5, SNCG, CHST7, PDE12, BAP1, ARL8B, NOS3, PTGIS, IFNL2, ZMYND8, NTRK2, TMEM41B, DAXX, GPC3, PRKCH, RIN2, PRKCB, ARHGAP39, MPPE1, XPA, CST4, SEMA5A, KLHL3, YTHDC2, SERPINB3, FZD4, TSPO, EME1, NBL1, DCP2, INCA1, MYOCD, MARK2, ANAPC1, COL1A1, SUPT4H1, CASP2, CLDN1, FRMD4A, RETREG3, NUMB, APC2, IFT20, SCNN1B, CSDE1, BTC, RAB11B, RFPL3, RPH3A, HYAL2, HACD1, MOAP1, CST5, TREML4, BHLHA9, ALKBH7, ACSM2A, CLCF1, STK4, FZD1, FREM1, TRNP1, OPN1SW, ASH1L, BGLAP, CIDEA, CRTAP, C1QTNF1, NOG, GAS2L3, GRHL2, SHC1, CES3, RAD51, SNAI2, ANK3, MGAT2, DYNC2H1, ERCC4, RAB38, DTX3, HLA-DRB5, HSF1, ASF1B, BBX, AKR1A1, ANGPTL8, CHRM3, CLDN18, CSTA, ARID5A, KRR1, HMOX2, PTCH1, ATOH1, RPL24, CHGA, BUB1B, PTPN22, CPS1, POLRMT, KIF18A, BRCA1, ALOX5AP, E2F8, ISL1, CRX, METTL21A, DRD3, PEX10, IL6, CYP2J2, ALAD, SLC22A1, FZD9, ANGPTL6, PABPN1, IKBKG, NAA30, USH2A, KIF4B, ACER2, CCND1, KCNJ13, EMP2, GCG, U2AF2, HEY2, SLC35B4, SP100, DSE, CASC3, PIH1D1, JPH2, RAB5C, BMP6, ZNF598, ATP13A1, FGF16, CYP4F2, BTNL3, SLC16A2, GUCA1C, RIPPLY1, TMBIM6, RTL4, PTK2B, PNPLA2, ERBB3, ARID4A, RAB23, PLEKHA4, PHF24, OOEP, GRIP2, NSG1, DAZAP2, H2BC6, SIRT1, LYAR, PHOX2B, ADCY10, CD99, FYN, DAB2IP, B2M, ZMIZ1, SELENOM, F2RL1, GATA3, LMAN2, DDR2, ARID5B, MMP24, SLC6A4, RPL27A, SMAD3, CRY2, CDKN2B, SPX, RECQL4, PIBF1, RAMP3, TRAF2, BICRA, BMP10, KLHL25, CLASP1, PFN2, WDR1, HLA-DQA2, MRPL18, SSTR5, HCRTR2, HAVCR2, KRT17, HNRNPR, SKAP1, KCND3, ITGA4, AKTIP, CFL1, SEMA4B, MAG, KYNU, GABARAP, ORMDL3, CSH1, GPD1L, FBXW11, GLI1, CACNA1H, FAM86B2, UBE2K, CENPA, KIF3A, TRH, PNLIPRP2, HAMP, DYNLT4, COA8, SYT4, OARD1, RBM22, TAF7, SYT11, SEMA6A, ELAVL1, RPL11, STIL, CMTM6, CLDN8, DOC2A, PLPPR5, CDC42EP5, CCL5, ARAF, PDE2A, ARL4A, GNAT1, HTR1B, BRSK1, ERLEC1, SLC9A1, PLK1, LILRB1, TMEM119, CDON, FIZ1, CDH2, RARA, TRIM31, CALM1, CD300LF, TMEM100, AXIN2, GSK3A, COL6A1, DRAXIN, NUP62, GZMM, PPP3R2, KRTAP1-1, COX8A, HEXD, NOTCH2, CORO1A, EN1, SCN10A, SH3GLB1, EXOSC3, METTL4, ATP2B1, DAB2, PKP4, IL22RA2, GLUL, TAS2R1, HSPA6, BST1, ZFYVE19, CHEK2, GREM2, KIF16B, DRD4, PLTP, CD81, SCGN, GTF2B, AOX1, PPEF1, LACTB2, GOLGA7, MDM2, PKP2, PLXNA4, CACNB4, MTRFR, ATP12A, RSF1, SEC62, TTC36, CACNA1S, MTRR, NLGN2, CD28, SOCS5, APOE, ATP6V1H, MINAR2, FAM9A, RAB5IF, HOXB8, METTL21C, KCNJ2, DLX2, ACE, TNN, HLA-E, EEF1E1, AGRN, SLC2A4, ATE1, ATOH7, CDC20, UGT2B17, KCNQ1, VEGFA, TYROBP
